Paper: PMC9828368
Source: Rummagene, which extracts columns of genes from supplementary tables. Genes are given as human symbols even where the study used another organism, and not in the table's order.

Column: 12879_2022_7942_MOESM1_ESM.docx-2-
Caption: registered the review protocol at the PROSPERO international prospective register of systematic reviews (CRD 42020**1**)  Additional file 1. Material S1. PRISMA check list. Material S2. Search Strategy. Material S3. Quality Assessment of included studies. Material S4. Reference list of included studies
Genes (19): RPS24, RPS17, PSMD1, RPS28, RPS27, RPS19, RPS25, RPS26, HTR1E, FAU, RPS15, RPS5, RPS29, RPS16, RPS20, RPS18, RPS23, RPS13, RPS21
